Paper: PMC12869238
Source: Rummagene, which extracts columns of genes from supplementary tables. Genes are given as human symbols even where the study used another organism, and not in the table's order.

Column: mmc1.docx-1-Antibodies
Genes (5): PTPRC MRC1 CD163 CD68 CD86
